Paper: PMC8986076
Gene lists read by software from the paper's tables and supplementary files (Rummagene). Names were converted to human gene symbols, whatever the organism studied; row order is not kept.

Column: jciinsight-7-155589-s273.xlsx-Table_1_CIBERSORT_signatures-NAME
Caption: Supplemental tables 1-4
Genes (665): A1BG ABCA1 ABCA3 ABCA7 ABCC4 ABHD17C ABLIM1 ACSL1 ACSL5 ACSS2 ACSS3 ACTA2 ACTG2 ACTN1 ADAMTS1 ADGRA3 ADGRF5 ADIRF ADM AGPAT2 AGR2 AGR3 AHCYL2 AHNAK AK5 AKAP12 AKR1C1 AKR1C2 ALDH3A2 ALDH6A1 ALPL ANK3 ANKRD29 ANTXR1 ANXA3 ANXA6 AP1M2 APOC1 APOE APOL6 AQP3 AQP4 ARFGEF3 ARPC1B ASS1 ATAD3C ATP11A ATP1A1 ATP1B1 ATP2B1 AZGP1 BASP1 BATF BCL2L1 BDKRB2 BDNF BEX2 BMP4 BSPRY C12orf75 C16orf89 C1orf116 C1orf54 C2 C3 CADPS2 CALD1 CAMK2N1 CAPN8 CCDC57 CCDC85B CCL20 CCND2 CD109 CD24 CD248 CD36 CD47 CD74 CD82 CD9 CD99 CDH1 CDH11 CDK2AP2 CDK6 CDKN1C CDKN2A CDS1 CEACAM6 CEBPA CELF2 CFI CFLAR CHI3L1 CHMP4C CHN1 CHST2 CIT CLDN1 CLDN3 CLDN4 CLDN7 CLEC11A CLMP CLU CMTM8 COBLL1 COL12A1 COL18A1 COL1A1 COL1A2 COL27A1 COL3A1 COL4A1 COL4A2 COL4A5 COL5A1 COL5A2 COL6A1 COL6A2 COL6A3 COL8A1 CORO1C COTL1 COX17 COX7A1 CPM CPNE1 CRB3 CRISPLD2 CSF3R CSRP2 CTHRC1 CTSB CTSH CTSS CXCL14 CXCL16 CXCL17 CXCL2 CXCL8 CYB5A CYGB CYP1B1 CYSTM1 DBN1 DCN DDAH1 DDIT3 DDR2 DGKD DHCR24 DKK3 DMBT1 DMKN DOCK4 DRAM1 DSE DSEL DSP DST DUOX1 DUOXA1 DUSP23 ECM1 EDEM1 EDN1 EDNRA EFEMP2 EFNA1 EGR1 EHD2 EHF ELF3 EMILIN1 EMP1 EMP2 EMP3 ENAH ENG EPB41 EPB41L2 EPCAM EPDR1 EPS8L2 ERBB3 EREG ERRFI1 ESRP1 EVA1B EYA4 EZR F11R F2R FAM171B FAM177A1 FAM20A FAM20C FAM3B FAP FASN FAT1 FBLIM1 FBLN1 FBN1 FBP1 FBXO32 FCHO2 FERMT2 FGF7 FGGY FGL1 FHL2 FKBP10 FLNA FLRT2 FMO5 FN1 FOLR1 FOXA1 FOXA2 FOXF1 FOXF2 FOXN3 FRMD6 FRZB FSCN1 FST FSTL1 FXYD3 GALNT5 GAS6 GASK1B GCHFR GCLM GCNT2 GKN2 GLIPR1 GLUL GNAI1 GNG11 GOLT1A GPAM GPR160 GPRC5A GPRC5C GPX3 GPX8 GREM1 GRK5 GSTM3 GSTT2B GUCY1A1 GULP1 GYPC HGF HHIP HKDC1 HMGB3 HMGN3 HOOK1 HOOK2 HOPX HOXA5 HOXB5 HOXB6 HOXB7 HP HS2ST1 HSBP1L1 HTRA1 ICA1 ICAM1 IFI16 IFI27 IGF2BP3 IGFBP3 IGFBP4 IGFBP5 IGFBP7 IKBIP IMPA2 IRS1 IRX2 IRX3 IRX5 ISG20 ITGA1 ITGA2 ITGA5 ITGB1 ITGB6 ITM2C ITPR3 JADE1 JCAD KCNJ15 KCNQ3 KIF21A KIF22 KIT KLF5 KRT18 KRT19 KRT7 KRT8 KRTCAP3 LAD1 LAMA2 LAMA4 LAMB1 LAMB3 LAMC1 LAMP3 LARP6 LEF1 LGALS1 LGALSL LGMN LHFPL2 LHFPL6 LIMA1 LIMCH1 LIPH LITAF LLGL2 LMO3 LMO7 LOX LPAR1 LPCAT1 LPIN1 LRATD2 LRP1 LRRC17 LRRK2 LSAMP LTBP1 LUM LXN LYN MACC1 MACROD2 MAGED2 MAL2 MALL MAML2 MAN1A1 MAOA MAP1A MAP1B MAP2 MAP7 MAPK13 MARCKS MBIP MCAM MCC MDK MEGF9 MFAP4 MFGE8 MFSD2A MID1IP1 MLLT11 MLPH MMD MME MMP14 MMP2 MPP7 MPZL2 MRC2 MSMO1 MT1X MT2A MTUS1 MUC1 MXRA8 MYADM MYH10 MYH14 MYL9 MYLK MYO1D MYO5C MYOCD NALF1 NAPSA NBL1 NCOA7 NEBL NEDD4L NEDD9 NEK1 NFIB NHSL3 NID1 NOXO1 NPNT NPR3 NR0B2 NR2F1 NR2F2 NR4A2 NREP NRG1 NRP2 NT5DC2 NUDT16 OCIAD2 OCLN ODC1 P3H1 P4HA2 P4HA3 PAG1 PALLD PAPPA PARD6B PARM1 PARP14 PATJ PCBD1 PCDH18 PCDH7 PCLAF PCOLCE PCP4L1 PDE5A PDGFRA PDK4 PDLIM2 PDLIM7 PDPN PDZRN3 PEBP4 PEG10 PFKFB2 PGC PGRMC2 PHLDA1 PHLDA2 PIGR PIM3 PKIB PLA2G1B PLAAT3 PLAAT4 PLAGL1 PLAT PLAU PLCB1 PLEKHO1 PLK2 PLLP PLPP1 PLPP3 PLPPR4 PLS1 PLTP PLXDC2 PMP22 POSTN PPP1R13B PPP1R14A PPP1R9A PRCP PRDM1 PRICKLE2 PRKCZ PRR15L PRR16 PRRG4 PRRX1 PRRX2 PRSS23 PRSS8 PRUNE2 PTEN PTGDS PTGER2 PTGS1 PTGS2 PTN PTP4A1 PTPN4 PTPRE PXMP4 RAB11FIP1 RAB17 RAB25 RAB27A RAB27B RAP1GAP RASD1 RASGRF1 RASSF8 RBM47 RBP1 RFLNB RGCC RGS16 RHOB RHOBTB2 RHOD RHOF RNASE1 RND3 ROBO1 ROS1 RPL22L1 RRAGD RSRC1 RTL8C S100A14 S100A9 S100P SACK1H SACS SAMD11 SAT1 SCEL SCGB3A1 SCGB3A2 SCNN1A SDC1 SDC2 SDC4 SDR16C5 SEC11C SELENOM SELENOP SELENOW SEMA3A SEMA5A SERPINA1 SERPINB1 SERPINE2 SERPINF2 SERPINH1 SFN SFTA2 SFTPA1 SFTPA2 SFTPC SFTPD SGCB SGIP1 SGMS2 SGPP2 SH3PXD2B SH3YL1 SHMT1 SHOX2 SHTN1 SLC16A6 SLC22A31 SLC23A2 SLC34A2 SLC44A4 SLC49A4 SLC4A4 SLC6A14 SLCO4C1 SLITRK6 SLPI SMCO4 SMIM22 SMIM3 SNAI2 SNCA SNX25 SOD2 SOX11 SPARC SPINK1 SPINK5 SPINT1 SPINT2 SPON2 SPRING1 SPRY1 SRGAP1 ST14 ST3GAL5 STARD10 STC1 STK26 STMN1 STXBP6 SV2A SVIL SYNE4 SYNGR2 SYT1 SYTL2 TACC1 TACC2 TACSTD2 TBX2 TBX3 TBX5 TC2N TCAF1 TCEAL7 TCF12 TCF4 TCIM TENM3 TFCP2L1 TFPI2 TGFB1I1 TGFBI TIMP1 TIMP2 TMC5 TMC6 TMEM125 TMEM132A TMEM158 TMEM163 TMEM45B TNC TNFAIP6 TNFRSF10D TNFRSF11B TNFRSF12A TNFRSF19 TNIK TPD52 TPM2 TRIB3 TRIM2 TRPA1 TRPS1 TSPAN13 TSTD1 TTC19 TTN TTYH3 TUBA1A TUBA4A TUSC3 TWIST1 TYMP UCHL1 UCP2 UTRN VAMP8 VCAN VEPH1 VIM VKORC1 VWA1 WFDC1 WFDC2 WNT5A XBP1 ZCCHC24 ZEB1 ZNF385B ZNF503 ZNRF3
